Source: Rummagene, which extracts columns of genes from supplementary tables. Genes are given as human symbols even where the study used another organism, and not in the table's order.

Genes (1326): AAK1, AASS, ABCA2, ABTB3, ACADS, ACBD4, ACOT11, ACSF2, ACTA2, ACTRT3, ACVR1C, ACYP1, ACYP2, ADA, ADAM19, ADAM22, ADAMTS15, ADAMTS6, ADAMTSL4, ADAT3, ADD3, ADGRB2, ADGRB3, ADGRG1, ADI1, ADM, ADM2, ADTRP, AGAP2, AHCYL1, AHR, AIFM2, AIMP2, AK7, AKAP3, AKAP8L, AKNA, AKT1S1, ALDH1L2, ALG1, ALKBH3, AMMECR1, AMN1, AMOT, AMOTL1, ANAPC16, ANG, ANGPTL4, ANK3, ANKMY2, ANKRD11, ANKRD52, ANO3, ANOS1, ANXA6, AOX1, AP1G2, AP4S1, AP5Z1, APBB3, APC2, APLP1, ARFGAP3, ARG2, ARHGAP23, ARHGAP26, ARHGAP29, ARHGDIA, ARHGEF11, ARHGEF37, ARID5B, ARL15, ARL4C, ARPC4, ARRB1, ARSD, ARSJ, ARSK, ASB1, ASIC1, ASMTL, ASNS, ASPH, ASS1, ATAD3B, ATAD5, ATF3, ATF4, ATF5, ATP13A1, ATP2B4, ATP2C2, ATP6V0D2, ATP6V1E2, ATP7B, ATP8A1, ATP8B1, ATPSCKMT, AVIL, AZIN2, B3GALT6, B3GALT9, B3GNT3, B4GALNT3, B4GALNT4, B4GAT1, BACH2, BAG1, BARX2, BATF2, BBS2, BCAM, BCAS4, BCAT1, BCDIN3D, BCL3, BCL6, BEST3, BEX2, BEX4, BHLHE40, BICC1, BMP8B, BOC, BORCS7, BRCC3, BRI3, BRMS1, BRPF3, BSN, BTBD6, BTC, BTG1, BTG3, BTN3A1, BTN3A2, BTN3A3, C16orf86, C1QL1, C1QL4, C1orf21, C2CD4C, C2orf42, C2orf76, C6orf62, CA11, CA2, CABLES1, CACNA1A, CACNB3, CACNB4, CADM4, CADPS2, CALB2, CAMLG, CANT1, CAPN12, CAPRIN2, CARD19, CARD8, CARHSP1, CASKIN1, CAT, CAV2, CBR3, CC2D1B, CCAR1, CCDC122, CCDC126, CCDC15, CCDC61, CCDC80, CCDC85B, CCHCR1, CCN1, CCND2, CCNG1, CD163L1, CD302, CD40, CD72, CDC42EP1, CDCA7, CDK14, CDK18, CDK2, CDS1, CEBPB, CELSR2, CENPH, CENPU, CENPV, CEP135, CFAP251, CFAP57, CFD, CHAC1, CHEK2, CHSY3, CILP2, CIRBP, CKS1B, CLCN7, CLDN1, CLDN10, CLDN15, CLDN4, CLGN, CLIP3, CLMN, CLN6, CLSTN3, CLU, CLYBL, CMTM7, CNTN1, COL11A1, COL13A1, COL18A1, COMMD4, CORO2A, CORO6, COX19, COX20, COXFA4L2, COXFA4L3, CPLANE2, CPM, CRABP2, CRAT, CREM, CRYBG2, CSRNP1, CSRP1, CSTB, CTBS, CTDSP1, CTHRC1, CTNS, CXCL2, CXCR4, CXXC4, CXXC5, CXorf38, CYB561D1, CYP1B1, CYP20A1, CYP4V2, CYREN, DACH1, DACT1, DBP, DCBLD2, DCHS1, DCHS2, DCLRE1C, DDIT3, DDO, DDX39A, DDX49, DDX51, DENND1C, DENND3, DEPP1, DET1, DGKZ, DHRS13, DHRS2, DHTKD1, DHX34, DIAPH2, DIP2C, DIPK1B, DIRAS2, DISP2, DKK3, DLG4, DMRTA1, DNAI4, DNAJB2, DNAJB5, DNAJB6, DNAJC17, DNM1, DOC2A, DOCK4, DOHH, DOK3, DOK6, DPH2, DPY19L2, DPYD, DPYSL3, DPYSL5, DSE, DTNA, DUS1L, DUS3L, DUSP28, E2F4, EDIL3, EDNRA, EEIG2, EFHD1, EFNA1, EFNA4, EFNB3, EHD2, EIF1, EIF1B, EIF4A2, EIF4G2, ELAC1, ELFN2, EMG1, EMILIN2, EMP1, ENDOD1, ENOSF1, ENPP1, ENTPD5, ENTPD7, ENTR1, EPB41L1, EPC1, EPHA10, EPHA4, EPHA5, EPHA7, EPHB2, EPHX4, EPS8L1, ERBB3, ERMARD, ERMP1, ERO1B, ERRFI1, ERVK3-1, ESPL1, ETV1, EVC, EYA3, F11R, F2R, F2RL1, FAIM, FAM114A1, FAM117B, FAM120AOS, FAM131B, FAM131C, FAM13B, FAM171A2, FAM184A, FAM234B, FAM3C, FAM43A, FAM50A, FAM53A, FAM8A1, FANCL, FAS, FBLL1, FBLN1, FBLN2, FBXL4, FBXL5, FBXO2, FBXO36, FCGBP, FCHO1, FDFT1, FEZ1, FEZF1, FGF2, FGFR4, FHIP1A, FIZ1, FKBP14, FKBP15, FKBP1A, FKBP1B, FKBP7, FKRP, FLI1, FLNC, FN1, FNDC11, FOS, FOXD3, FOXO1, FOXO6, FREM1, FREM2, FRMD3, FRMD5, FSTL1, FTL, FTO, FUS, FUT9, FXYD6, FYRD1, FZD4, GAB2, GAB3, GABPB2, GABRG1, GADD45B, GALNS, GALNT16, GAMT, GAR1, GARS1, GAS6, GASK1B, GBA1, GBP2, GCA, GCK, GDA, GDF15, GDPD1, GEM, GEMIN5, GEN1, GET3, GFPT2, GFUS, GHITM, GIPR, GJB2, GLCCI1, GLDC, GLIS3, GLRB, GLRX, GLS2, GNAI1, GNAZ, GNB1L, GNG4, GNPDA1, GNPNAT1, GOLGA1, GOT1, GPATCH4, GPC2, GPC6, GPM6A, GPR137C, GPR155, GPR37, GPRASP1, GPRIN3, GRAMD1C, GRK5, GSN, GTF2A1, GTF2H1, GTF3C6, GTPBP1, GTPBP2, GUCY1B1, H2BC9, H4C8, HCFC1R1, HDAC9, HEATR5B, HENMT1, HERC3, HES1, HES6, HEY1, HIBADH, HIGD1A, HILPDA, HIP1, HKDC1, HLCS, HMCN1, HMG20B, HMGN2, HMOX1, HNRNPH1, HNRNPM, HOOK1, HORMAD1, HOXA10, HOXA7, HOXB8, HPCAL1, HPDL, HPS1, HPS3, HPSE, HRH1, HRK, HS3ST3A1, HS3ST3B1, HSD11B1L, HSD17B10, HSD17B6, HSD17B8, HSF2, HSPA4L, HSPA5, HSPA8, HSPA9, HSPB1, HSPG2, HTR1D, HTRA1, HYAL3, HYOU1, IARS1, IBA57, ICA1L, ICAM5, ID1, ID3, IDH1, IDH2, IDNK, IFI16, IFI35, IFT46, IFT74, IGF2BP2, IGF2R, IGFBP2, IGFBP4, IGFBP6, IL11, IL15RA, IL20RB, IL22RA1, IL32, ILKAP, IMPA2, INPP5F, IPO4, IQGAP2, IRAK1, ITGA10, ITGA2B, ITGAE, ITGB4, ITPA, IVNS1ABP, JAG2, JAK3, JCAD, JDP2, JOSD1, JOSD2, JPH1, JUP, KASH5, KAT8, KCNAB2, KCNC4, KCNJ8, KCNMB4, KCNN4, KCTD15, KCTD19, KDM1A, KDR, KIF1A, KIF5C, KIRREL2, KISS1R, KLF6, KLF9, KLHDC4, KLHDC7B, KLHDC8B, KLHL13, KLHL14, KLHL28, KLHL32, KLHL35, KPNA5, KREMEN2, KRT10, KRT15, KYAT1, L3MBTL3, LACTB, LAMA4, LAMB1, LAMP3, LANCL1, LANCL2, LARGE2, LARP1, LAYN, LBX2, LCA5, LCORL, LDAF1, LDHD, LDLR, LEPR, LGALS3, LGALS3BP, LGR4, LHPP, LHX9, LIN28B, LIN7A, LLGL2, LMAN1, LMCD1, LMTK3, LONP1, LOXL1, LOXL2, LPCAT2, LPCAT4, LRCH2, LRP1, LRRC37A3, LRRC4B, LRRC8E, LSAMP, LSM14B, LTA4H, LTBP4, LURAP1L, LZIC, M6PR, MACROD1, MAFG, MAGED1, MAGI3, MAGOH, MAGOHB, MAML2, MAMSTR, MAN1A1, MAP1A, MAP1LC3B, MAP3K14, MAP3K15, MAP3K21, MAP7, MAPK8IP3, MAPRE2, MAPRE3, MAPT, MAST1, MATN2, MBD3, MBD6, MBNL2, MCAM, MCM6, MCOLN1, MCRIP1, MDGA1, ME3, MED12, MED12L, MED18, MEPCE, METAP1, METAP1D, METTL27, MFAP3L, MFSD1, MFSD6, MGAT3, MGLL, MICAL2, MICALL1, MICALL2, MICB, MISP3, MKNK2, MKX, MLF1, MMD, MMP2, MN1, MOCOS, MORN4, MOSPD1, MOXD1, MPDU1, MRC2, MRM2, MRPL1, MRPL20, MRPL54, MSC, MT1X, MT2A, MTCL1, MTHFR, MUC15, MUS81, MXD1, MXD3, MYB, MYH10, MYL4, MYL5, MYO15B, MYO5C, N4BP2L1, NABP1, NABP2, NARS1, NAT16, NBEA, NBPF1, NCDN, NCOA5, NCR3LG1, NDNF, NDOR1, NDRG2, NDUFAF7, NDUFAF8, NEB, NEK11, NEU1, NEURL1, NEURL1B, NFE2L3, NFKBIB, NGEF, NGFR, NIBAN1, NID1, NID2, NIFK, NIPAL2, NIPSNAP3B, NME1, NNT, NOL4L, NOP56, NOP58, NOTCH3, NOVA2, NPNT, NPR3, NPTX1, NR0B1, NR1D1, NR1H4, NR2F1, NR3C2, NRCAM, NREP, NRG1, NRP1, NRTN, NT5C2, NT5M, NTN4, NTNG2, NUCB2, NUDT11, NUDT8, NUMBL, NUPR1, NXPH3, NYNRIN, OAS2, OASL, OCEL1, ODAD2, ODC1, OLFML2A, OPN3, ORC1, OSBPL5, OSTM1, OTULINL, OXR1, P3H3, P4HA1, P4HA2, PAFAH2, PAIP2B, PALM, PALM3, PANK4, PAPPA2, PAPSS1, PAQR5, PAQR8, PASK, PATJ, PBLD, PCBD2, PCCA, PCDH18, PCDH7, PCDHGC3, PCED1B, PCIF1, PCK2, PCOLCE2, PCYT2, PDE2A, PDE4A, PDGFC, PDGFRL, PDIA5, PDK4, PDLIM3, PDZD7, PEA15, PEMT, PER1, PER3, PES1, PEX1, PEX5L, PFKFB2, PGAP1, PGGHG, PGM3, PHLDA1, PHLPP1, PI15, PIANP, PIDD1, PIK3CD, PIK3IP1, PIM1, PITX2, PLA2G4C, PLA2R1, PLAC8, PLCD1, PLCH1, PLEKHG1, PLEKHG4, PLEKHH2, PLEKHN1, PLIN3, PLOD1, PLOD2, PLPPR3, PLRG1, PLS1, PLSCR4, PLXND1, PMAIP1, PMEL, PNKP, PNO1, POGLUT2, POLD1, POLDIP2, POLE3, POLE4, POLG, POLR2A, POLR2L, POLR3H, POMT2, POPDC1, PORCN, POU3F2, PPCDC, PPL, PPM1J, PPM1K, PPM1L, PPP1R12C, PPP1R14A, PPP1R14B, PPP1R15A, PPP1R16B, PPP1R3G, PPP2R3C, PPP3CA, PRDM11, PRDM6, PRELID2, PRELID3A, PREPL, PREX1, PRKAB2, PRKAR1B, PRKRA, PRNP, PRPS2, PRR16, PRR22, PRR36, PRRG1, PRRX2, PRSS12, PRSS23, PSAT1, PSD3, PSEN2, PSENEN, PSMC3, PSME3, PSMG3, PTGFR, PTHLH, PTK7, PTOV1, PTPDC1, PTPRB, PTPRE, PTPRR, PTPRS, PTPRZ1, PXK, PXMP2, PXYLP1, PYCR1, PYCR2, PYGL, PYROXD1, QPCTL, RAB11FIP4, RAB15, RAB27B, RAB39B, RAB3A, RAB3D, RAB6B, RABGAP1L, RABL2B, RADX, RALGDS, RALGPS1, RALGPS2, RAPGEF1, RAPGEF4, RAPGEF5, RASL10A, RASSF2, RASSF4, RBM20, RBM3, RBMS3, RCBTB2, RCN3, RCOR2, REEP2, REEP4, REEP6, RGCC, RGS17, RGS9, RHOB, RHOBTB1, RHOQ, RHPN2, RILPL1, RIN2, RIN3, RIPK2, RNF122, RNF128, RNF24, RNF32, ROBO2, ROBO4, RORB, RPF2, RPP14, RPP25, RPS19BP1, RPS6KA1, RPS6KA5, RRAGC, RRP1, RRP36, RRS1, RSPH3, RTKN2, RTL5, RTL8A, RTN1, RTTN, S100A4, S1PR5, SAFB2, SAMD11, SAMD15, SCD5, SCFD2, SCG2, SCN1B, SCN3B, SCRN2, SDC1, SDHAF2, SDHAF4, SDSL, SEC11C, SEC14L2, SEC24D, SELENOW, SEMA3C, SEMA3E, SEMA4B, SEMA4G, SEMA6A, SEMA6B, SENP7, SEPHS2, SEPTIN4, SEPTIN5, SEPTIN6, SERPINA1, SERPINB8, SERPINB9, SERPINE2, SERPING1, SERTAD4, SESN2, SESN3, SESTD1, SFPQ, SFRP1, SFXN2, SGCG, SH2D5, SH3TC2, SHF, SHMT2, SIAE, SIX1, SKA1, SKA2, SLC16A10, SLC16A2, SLC16A6, SLC1A1, SLC1A4, SLC20A1, SLC22A15, SLC22A17, SLC25A13, SLC25A27, SLC25A45, SLC27A1, SLC29A2, SLC29A4, SLC2A3, SLC2A6, SLC33A2, SLC35C1, SLC35D4, SLC35E3, SLC35F1, SLC35F6, SLC38A1, SLC38A12, SLC38A7, SLC39A10, SLC39A14, SLC3A2, SLC40A1, SLC44A1, SLC44A5, SLC45A1, SLC4A2, SLC4A4, SLC4A7, SLC4A8, SLC5A6, SLC6A6, SLC6A9, SLC7A1, SLC7A11, SLC7A5, SLC9A1, SLC9A5, SLCO1A2, SLF1, SLFN5, SLIT3, SLITRK5, SLTM, SMAD3, SMAD6, SMAD9, SMG5, SMIM1, SMIM7, SNAP91, SNAPC3, SNAPC5, SNF8, SNPH, SNX24, SORCS2, SOX5, SP2, SPACA6, SPECC1L, SPICE1, SPINT1, SPNS3, SPOCK3, SPPL2A, SPRING1, SPRY2, SPTBN4, SPX, SQSTM1, SRCAP, SRF, SRPX, SRPX2, SRRM3, SRSF1, SRSF12, SRSF6, SSBP2, SSNA1, ST3GAL5, ST8SIA4, STAG1, STARD13, STARD8, STC2, STEAP2, STK17A, STN1, STON1, STS, STX12, SUN3, SURF2, SUSD1, SUSD3, SYDE1, SYNE1, SYNE3, SYNGR1, SYTL4, SYTL5, TAC1, TANC1, TBC1D10A, TBC1D8B, TCAF1, TCF24, TCF7L1, TCP11L2, TCTA, TDRP, TESK2, TESMIN, TEX261, TFAP2A, TFPI2, TFRC, TGFBI, TGM2, THBD, THBS4, THEM6, THEMIS2, THOC1, TIAM1, TIAM2, TIGD6, TIMM10, TIMM44, TIMMDC1, TIPARP, TJP2, TJP3, TK2, TLCD4, TM4SF1, TMCC2, TMEFF1, TMEM117, TMEM127, TMEM138, TMEM14B, TMEM150A, TMEM163, TMEM185B, TMEM198, TMEM229B, TMEM250, TMEM268, TMEM65, TMEM71, TMEM74B, TMEM8B, TMEM91, TMIE, TMOD1, TMOD2, TNC, TNFAIP8, TNFRSF10B, TNFRSF12A, TNFRSF1B, TNFRSF21, TNRC18, TNS1, TOX, TP53, TP53I11, TP53I3, TP73, TPD52L1, TRA2B, TRAPPC9, TRHDE, TRIAP1, TRIB3, TRIM25, TRIM66, TRIP10, TRIQK, TRMT1, TRMT61A, TRPM4, TRPM7, TSEN2, TSHZ1, TSLP, TSN, TSPAN13, TSPAN15, TSSC4, TTBK2, TTC9C, TUBB4A, TUBG2, TUBGCP4, TWIST1, TWIST2, TWSG1, TXNL4B, TXNRD3, UACA, UAP1L1, UBE2L6, UBE2T, UBTF, UBXN8, UCHL1, ULBP1, UNC5C, UPP1, URM1, USP16, USP30, USP36, USP40, USP43, VASH1, VAT1L, VCAN, VEGFC, VEPH1, VHL, VMP1, VPS18, VTI1A, VWDE, WARS1, WASHC2C, WDR45, WDR73, WDR81, WHRN, WNT16, WNT2B, XPOT, XYLB, YBX2, YPEL1, YPEL3, ZC4H2, ZCWPW1, ZEB1, ZFAND2A, ZFP41, ZFPM2, ZFYVE28, ZMIZ2, ZMPSTE24, ZNF112, ZNF184, ZNF185, ZNF213, ZNF227, ZNF253, ZNF268, ZNF33B, ZNF367, ZNF37A, ZNF385D, ZNF428, ZNF43, ZNF483, ZNF582, ZNF594, ZNF598, ZNF621, ZNF655, ZNF688, ZNF75A, ZNF76, ZNF778, ZNF780B, ZNF783, ZNF792, ZNF81, ZNF821, ZNF83
Column: cs-132-cs20171521_supp2.xlsx-Sheet1-Unnamed_1

Genes (1325): AAK1, AASS, ABCA2, ABTB3, ACADS, ACBD4, ACOT11, ACSF2, ACTA2, ACTRT3, ACVR1C, ACYP1, ACYP2, ADA, ADAM19, ADAM22, ADAMTS15, ADAMTS6, ADAMTSL4, ADAT3, ADD3, ADGRB2, ADGRB3, ADGRG1, ADI1, ADM, ADM2, ADTRP, AGAP2, AHCYL1, AHR, AIFM2, AIMP2, AK7, AKAP3, AKAP8L, AKNA, AKT1S1, ALDH1L2, ALG1, ALKBH3, AMMECR1, AMN1, AMOT, AMOTL1, ANAPC16, ANG, ANGPTL4, ANK3, ANKMY2, ANKRD11, ANKRD52, ANO3, ANOS1, ANXA6, AOX1, AP1G2, AP4S1, AP5Z1, APBB3, APC2, APLP1, ARFGAP3, ARG2, ARHGAP23, ARHGAP26, ARHGAP29, ARHGDIA, ARHGEF11, ARHGEF37, ARID5B, ARL15, ARL4C, ARPC4, ARRB1, ARSD, ARSJ, ARSK, ASB1, ASIC1, ASMTL, ASNS, ASPH, ASS1, ATAD3B, ATAD5, ATF3, ATF4, ATF5, ATP13A1, ATP2B4, ATP2C2, ATP6V0D2, ATP6V1E2, ATP7B, ATP8A1, ATP8B1, ATPSCKMT, AVIL, AZIN2, B3GALT6, B3GNT3, B4GALNT3, B4GALNT4, B4GAT1, BACH2, BAG1, BARX2, BATF2, BBS2, BCAM, BCAS4, BCAT1, BCDIN3D, BCL3, BCL6, BEST3, BEX2, BEX4, BHLHE40, BICC1, BMP8B, BOC, BORCS7, BRCC3, BRI3, BRMS1, BRPF3, BSN, BTBD6, BTC, BTG1, BTG3, BTN3A1, BTN3A2, BTN3A3, C16orf86, C1QL1, C1QL4, C1orf21, C2CD4C, C2orf42, C2orf76, C6orf62, CA11, CA2, CABLES1, CACNA1A, CACNB3, CACNB4, CADM4, CADPS2, CALB2, CAMLG, CANT1, CAPN12, CAPRIN2, CARD19, CARD8, CARHSP1, CASKIN1, CAT, CAV2, CBR3, CC2D1B, CCAR1, CCDC122, CCDC126, CCDC15, CCDC61, CCDC80, CCDC85B, CCHCR1, CCN1, CCND2, CCNG1, CD163L1, CD302, CD40, CD72, CDC42EP1, CDCA7, CDK14, CDK18, CDK2, CDS1, CEBPB, CELSR2, CENPH, CENPU, CENPV, CEP135, CFAP251, CFAP57, CFD, CHAC1, CHEK2, CHSY3, CILP2, CIRBP, CKS1B, CLCN7, CLDN1, CLDN10, CLDN15, CLDN4, CLGN, CLIP3, CLMN, CLN6, CLSTN3, CLU, CLYBL, CMTM7, CNTN1, COL11A1, COL13A1, COL18A1, COMMD4, CORO2A, CORO6, COX19, COX20, COXFA4L2, COXFA4L3, CPLANE2, CPM, CRABP2, CRAT, CREM, CRYBG2, CSRNP1, CSRP1, CSTB, CTBS, CTDSP1, CTHRC1, CTNS, CXCL2, CXCR4, CXXC4, CXXC5, CXorf38, CYB561D1, CYP1B1, CYP20A1, CYP4V2, CYREN, DACH1, DACT1, DBP, DCBLD2, DCHS1, DCHS2, DCLRE1C, DDIT3, DDO, DDX39A, DDX49, DDX51, DENND1C, DENND3, DEPP1, DET1, DGKZ, DHRS13, DHRS2, DHTKD1, DHX34, DIAPH2, DIP2C, DIPK1B, DIRAS2, DISP2, DKK3, DLG4, DMRTA1, DNAI4, DNAJB2, DNAJB5, DNAJB6, DNAJC17, DNM1, DOC2A, DOCK4, DOHH, DOK3, DOK6, DPH2, DPY19L2, DPYD, DPYSL3, DPYSL5, DSE, DTNA, DUS1L, DUS3L, DUSP28, E2F4, EDIL3, EDNRA, EEIG2, EFHD1, EFNA1, EFNA4, EFNB3, EHD2, EIF1, EIF1B, EIF4A2, EIF4G2, ELAC1, ELFN2, EMG1, EMILIN2, EMP1, ENDOD1, ENOSF1, ENPP1, ENTPD5, ENTPD7, ENTR1, EPB41L1, EPC1, EPHA10, EPHA4, EPHA5, EPHA7, EPHB2, EPHX4, EPS8L1, ERBB3, ERMARD, ERMP1, ERO1B, ERRFI1, ESPL1, ETV1, EVC, EYA3, F11R, F2R, F2RL1, FAIM, FAM114A1, FAM117B, FAM120AOS, FAM131B, FAM131C, FAM13B, FAM171A2, FAM184A, FAM234B, FAM3C, FAM43A, FAM50A, FAM53A, FAM8A1, FANCL, FAS, FBLL1, FBLN1, FBLN2, FBXL4, FBXL5, FBXO2, FBXO36, FCGBP, FCHO1, FDFT1, FEZ1, FEZF1, FGF2, FGFR4, FHIP1A, FIZ1, FKBP14, FKBP15, FKBP1A, FKBP1B, FKBP7, FKRP, FLI1, FLNC, FN1, FNDC11, FOS, FOXD3, FOXO1, FOXO6, FREM1, FREM2, FRMD3, FRMD5, FSTL1, FTL, FTO, FUS, FUT9, FXYD6, FYRD1, FZD4, GAB2, GAB3, GABPB2, GABRG1, GADD45B, GALNS, GALNT16, GAMT, GAR1, GAS6, GASK1B, GBA1, GBP2, GCA, GCK, GDA, GDF15, GDPD1, GEM, GEMIN5, GEN1, GET3, GFPT2, GFUS, GHITM, GIPR, GJB2, GLCCI1, GLDC, GLIS3, GLRB, GLRX, GLS2, GNAI1, GNAZ, GNB1L, GNG4, GNPDA1, GNPNAT1, GOLGA1, GOT1, GPATCH4, GPC2, GPC6, GPM6A, GPR137C, GPR155, GPR37, GPRASP1, GPRIN3, GRAMD1C, GRK5, GSN, GTF2A1, GTF2H1, GTF3C6, GTPBP1, GTPBP2, GUCY1B1, H2BC9, H4C8, HCFC1R1, HDAC9, HEATR5B, HENMT1, HERC3, HES1, HES6, HEY1, HIBADH, HIGD1A, HILPDA, HIP1, HKDC1, HLCS, HMCN1, HMG20B, HMGN2, HMOX1, HNRNPH1, HNRNPM, HOOK1, HORMAD1, HOXA10, HOXA7, HOXB8, HPCAL1, HPDL, HPS1, HPS3, HPSE, HRH1, HRK, HS3ST3A1, HS3ST3B1, HSD11B1L, HSD17B10, HSD17B6, HSD17B8, HSF2, HSPA4L, HSPA5, HSPA8, HSPA9, HSPB1, HSPG2, HTR1D, HTRA1, HYAL3, HYOU1, IARS1, IBA57, ICA1L, ICAM5, ID1, ID3, IDH1, IDH2, IDNK, IFI16, IFI35, IFT46, IFT74, IGF2BP2, IGF2R, IGFBP2, IGFBP4, IGFBP6, IL11, IL15RA, IL20RB, IL22RA1, IL32, ILKAP, IMPA2, INPP5F, IPO4, IQGAP2, IRAK1, ITGA10, ITGA2B, ITGAE, ITGB4, ITPA, IVNS1ABP, JAG2, JAK3, JCAD, JDP2, JOSD1, JOSD2, JPH1, JUP, KASH5, KAT8, KCNAB2, KCNC4, KCNJ8, KCNMB4, KCNN4, KCTD15, KCTD19, KDM1A, KDR, KIF1A, KIF5C, KIRREL2, KISS1R, KLF6, KLF9, KLHDC4, KLHDC7B, KLHDC8B, KLHL13, KLHL14, KLHL28, KLHL32, KLHL35, KPNA5, KREMEN2, KRT10, KRT15, KYAT1, L3MBTL3, LACTB, LAMA4, LAMB1, LAMP3, LANCL1, LANCL2, LARGE2, LARP1, LAYN, LBX2, LCA5, LCORL, LDAF1, LDHD, LDLR, LEPR, LGALS3, LGALS3BP, LGR4, LHPP, LHX9, LIN28B, LIN7A, LLGL2, LMAN1, LMCD1, LMTK3, LONP1, LOXL1, LOXL2, LPCAT2, LPCAT4, LRCH2, LRP1, LRRC37A3, LRRC4B, LRRC8E, LSAMP, LSM14B, LTA4H, LTBP4, LURAP1L, LZIC, M6PR, MACROD1, MAFG, MAGED1, MAGI3, MAGOH, MAGOHB, MAML2, MAMSTR, MAN1A1, MAP1A, MAP1LC3B, MAP3K14, MAP3K15, MAP3K21, MAP7, MAPK8IP3, MAPRE2, MAPRE3, MAPT, MAST1, MATN2, MBD3, MBD6, MBNL2, MCAM, MCM6, MCOLN1, MCRIP1, MDGA1, ME3, MED12, MED12L, MED18, MEPCE, METAP1, METAP1D, METTL27, MFAP3L, MFSD1, MFSD6, MGAT3, MGLL, MICAL2, MICALL1, MICALL2, MICB, MISP3, MKNK2, MKX, MLF1, MMD, MMP2, MN1, MOCOS, MORN4, MOSPD1, MOXD1, MPDU1, MRC2, MRM2, MRPL1, MRPL20, MRPL54, MSC, MT-CYB, MT-ND1, MT-ND2, MT-ND3, MT1X, MT2A, MTCL1, MTHFR, MUC15, MUS81, MXD1, MXD3, MYB, MYH10, MYL4, MYL5, MYO15B, MYO5C, N4BP2L1, NABP1, NABP2, NARS1, NAT16, NBEA, NBPF1, NCDN, NCOA5, NCR3LG1, NDNF, NDOR1, NDRG2, NDUFAF7, NDUFAF8, NEB, NEK11, NEU1, NEURL1, NEURL1B, NFE2L3, NFKBIB, NGEF, NGFR, NIBAN1, NID1, NID2, NIFK, NIPAL2, NIPSNAP3B, NME1, NNT, NOL4L, NOP56, NOP58, NOTCH3, NOVA2, NOX5, NPNT, NPR3, NPTX1, NR0B1, NR1D1, NR1H4, NR2F1, NR3C2, NRCAM, NREP, NRG1, NRP1, NRTN, NT5C2, NT5M, NTN4, NTNG2, NUCB2, NUDT11, NUDT8, NUMBL, NUPR1, NXPH3, NYNRIN, OAS2, OASL, OCEL1, ODAD2, ODC1, OLFML2A, OPN3, ORC1, OSBPL5, OSTM1, OTULINL, OXR1, P3H3, P4HA1, P4HA2, PAFAH2, PAIP2B, PALM, PALM3, PANK4, PAPPA2, PAPSS1, PAQR5, PAQR8, PASK, PATJ, PBLD, PCBD2, PCCA, PCDH18, PCDH7, PCDHGC3, PCED1B, PCIF1, PCK2, PCOLCE2, PCYT2, PDE2A, PDE4A, PDGFC, PDGFRL, PDIA5, PDK4, PDLIM3, PDZD7, PEA15, PEMT, PER1, PER3, PES1, PEX1, PEX5L, PFKFB2, PGAP1, PGGHG, PGM3, PHLDA1, PHLPP1, PI15, PIANP, PIDD1, PIK3CD, PIK3IP1, PIM1, PITX2, PLA2G4C, PLA2R1, PLAC8, PLCD1, PLCH1, PLEKHG1, PLEKHG4, PLEKHH2, PLEKHN1, PLIN3, PLOD1, PLOD2, PLPPR3, PLRG1, PLS1, PLSCR4, PLXND1, PMAIP1, PMEL, PNKP, PNO1, POGLUT2, POLD1, POLDIP2, POLE3, POLE4, POLG, POLR2A, POLR2L, POLR3H, POMT2, POPDC1, PORCN, POU3F2, PPCDC, PPL, PPM1J, PPM1K, PPM1L, PPP1R12C, PPP1R14A, PPP1R14B, PPP1R15A, PPP1R16B, PPP1R3G, PPP2R3C, PPP3CA, PRDM11, PRDM6, PRELID2, PRELID3A, PREPL, PREX1, PRKAB2, PRKAR1B, PRKRA, PRNP, PRPS2, PRR16, PRR22, PRR36, PRRG1, PRRX2, PRSS12, PRSS23, PSAT1, PSD3, PSEN2, PSENEN, PSMC3, PSME3, PSMG3, PTGFR, PTHLH, PTK7, PTOV1, PTPDC1, PTPRB, PTPRE, PTPRR, PTPRS, PTPRZ1, PXK, PXMP2, PXYLP1, PYCR1, PYCR2, PYGL, PYROXD1, QPCTL, RAB11FIP4, RAB15, RAB27B, RAB39B, RAB3A, RAB3D, RAB6B, RABGAP1L, RABL2B, RADX, RALGDS, RALGPS1, RALGPS2, RAPGEF1, RAPGEF4, RAPGEF5, RASL10A, RASSF2, RASSF4, RBM20, RBM3, RBMS3, RCBTB2, RCN3, RCOR2, REEP2, REEP4, REEP6, RGCC, RGS17, RGS9, RHOB, RHOBTB1, RHOQ, RHPN2, RILPL1, RIN2, RIN3, RIPK2, RNF122, RNF128, RNF24, RNF32, ROBO2, ROBO4, RORB, RPF2, RPP14, RPP25, RPS19BP1, RPS6KA1, RPS6KA5, RRAGC, RRP1, RRP36, RRS1, RSPH3, RTKN2, RTL5, RTL8A, RTN1, RTTN, S100A4, S1PR5, SAFB2, SAMD11, SAMD15, SCD5, SCFD2, SCG2, SCN1B, SCN3B, SCRN2, SDC1, SDHAF2, SDHAF4, SDSL, SEC11C, SEC14L2, SEC24D, SELENOW, SEMA3C, SEMA3E, SEMA4B, SEMA4G, SEMA6A, SEMA6B, SENP7, SEPHS2, SERPINA1, SERPINB8, SERPINB9, SERPINE2, SERPING1, SERTAD4, SESN2, SESN3, SESTD1, SFPQ, SFRP1, SFXN2, SGCG, SH2D5, SH3TC2, SHF, SHMT2, SIAE, SIX1, SKA1, SKA2, SLC16A10, SLC16A2, SLC16A6, SLC1A1, SLC1A4, SLC20A1, SLC22A15, SLC22A17, SLC25A13, SLC25A27, SLC25A45, SLC27A1, SLC29A2, SLC29A4, SLC2A3, SLC2A6, SLC33A2, SLC35C1, SLC35D4, SLC35E3, SLC35F1, SLC35F6, SLC38A1, SLC38A12, SLC38A7, SLC39A10, SLC39A14, SLC3A2, SLC40A1, SLC44A1, SLC44A5, SLC45A1, SLC4A2, SLC4A4, SLC4A7, SLC4A8, SLC5A6, SLC6A6, SLC6A9, SLC7A1, SLC7A11, SLC7A5, SLC9A1, SLC9A5, SLCO1A2, SLF1, SLFN5, SLIT3, SLITRK5, SLTM, SMAD3, SMAD6, SMAD9, SMG5, SMIM1, SMIM7, SNAP91, SNAPC3, SNAPC5, SNF8, SNPH, SNX24, SORCS2, SOX5, SP2, SPACA6, SPECC1L, SPICE1, SPINT1, SPNS3, SPOCK3, SPPL2A, SPRING1, SPRY2, SPTBN4, SPX, SQSTM1, SRCAP, SRF, SRPX, SRPX2, SRRM3, SRSF1, SRSF12, SRSF6, SSBP2, SSNA1, ST3GAL5, ST8SIA4, STAG1, STARD13, STARD8, STC2, STEAP2, STK17A, STN1, STON1, STS, STX12, SUN3, SURF2, SUSD1, SUSD3, SYDE1, SYNE1, SYNE3, SYNGR1, SYTL4, SYTL5, TAC1, TANC1, TBC1D10A, TBC1D8B, TCAF1, TCF24, TCF7L1, TCP11L2, TCTA, TDRP, TESK2, TESMIN, TEX261, TFAP2A, TFPI2, TFRC, TGFBI, TGM2, THBD, THBS4, THEM6, THEMIS2, THOC1, TIAM1, TIAM2, TIGD6, TIMM10, TIMM44, TIMMDC1, TIPARP, TJP2, TJP3, TK2, TLCD4, TM4SF1, TMCC2, TMEFF1, TMEM117, TMEM127, TMEM138, TMEM14B, TMEM150A, TMEM163, TMEM185B, TMEM198, TMEM229B, TMEM250, TMEM268, TMEM65, TMEM71, TMEM74B, TMEM8B, TMEM91, TMIE, TMOD1, TMOD2, TNC, TNFAIP8, TNFRSF10B, TNFRSF12A, TNFRSF1B, TNFRSF21, TNRC18, TNS1, TOX, TP53, TP53I11, TP53I3, TP73, TPD52L1, TRA2B, TRAPPC9, TRHDE, TRIAP1, TRIB3, TRIM25, TRIM66, TRIP10, TRIQK, TRMT1, TRMT61A, TRPM4, TRPM7, TSEN2, TSHZ1, TSLP, TSN, TSPAN13, TSPAN15, TSSC4, TTBK2, TTC9C, TUBB4A, TUBG2, TUBGCP4, TWIST1, TWIST2, TWSG1, TXNL4B, TXNRD3, UACA, UAP1L1, UBE2L6, UBE2T, UBTF, UBXN8, UCHL1, ULBP1, UNC5C, UPP1, URM1, USP16, USP30, USP36, USP40, USP43, VASH1, VAT1L, VCAN, VEGFC, VEPH1, VHL, VMP1, VPS18, VTI1A, VWDE, WARS1, WASHC2C, WDR45, WDR73, WDR81, WHRN, WNT16, WNT2B, XPOT, XYLB, YBX2, YPEL1, YPEL3, ZC4H2, ZCWPW1, ZEB1, ZFAND2A, ZFP41, ZFPM2, ZFYVE28, ZMIZ2, ZMPSTE24, ZNF112, ZNF184, ZNF185, ZNF213, ZNF227, ZNF253, ZNF268, ZNF33B, ZNF367, ZNF37A, ZNF385D, ZNF428, ZNF43, ZNF483, ZNF582, ZNF594, ZNF598, ZNF621, ZNF655, ZNF688, ZNF75A, ZNF76, ZNF778, ZNF780B, ZNF783, ZNF792, ZNF81, ZNF821, ZNF83
Column: cs-132-cs20171521_supp2.xlsx-Sheet1-Unnamed_8

Paper: PMC6365648
